Paper: PMC12238561 (part 16 of 17)
Source: Rummagene, which extracts columns of genes from supplementary tables. Genes are given as human symbols even where the study used another organism, and not in the table's order.

Column: 42003_2025_8460_MOESM2_ESM.xlsx-IDs_S31_CTRL_24h-Unnamed_5
Genes (1686): AACS, AARS1, ABAT, ABCB7, ABCC3, ABCD3, ABCE1, ABHD10, ABHD11, ABI1, ABR, ACAA1, ACAA2, ACAD11, ACAD9, ACADM, ACADS, ACADSB, ACADVL, ACAT1, ACAT2, ACBD3, ACBD5, ACE, ACIN1, ACLY, ACO1, ACO2, ACOT1, ACOT11, ACOT9, ACOX1, ACP1, ACSL1, ACSL3, ACSL4, ACSL5, ACSS1, ACSS2, ACTB, ACTL6A, ACTN1, ACTN4, ACTR1B, ACTR2, ACTR3, ACY1, ACY3, ADA, ADAM10, ADAM9, ADAR, ADD1, ADD3, ADH1C, ADH4, ADH5, ADK, ADPRS, ADSS2, AFDN, AFG3L2, AGFG1, AGMAT, AGPS, AGR2, AGR3, AHCY, AHCYL1, AHNAK, AIDA, AIFM1, AIMP1, AK1, AK2, AK3, AK4, AKAP9, AKR1A1, AKR1B10, AKR1C3, AKR7A2, AKR7A3, ALAD, ALB, ALDH16A1, ALDH18A1, ALDH1A1, ALDH1B1, ALDH2, ALDH3A1, ALDH3A2, ALDH7A1, ALDH9A1, ALDOA, ALDOB, ALDOC, ALYREF, ANP32A, ANP32B, ANPEP, ANXA1, ANXA10, ANXA11, ANXA13, ANXA2, ANXA3, ANXA4, ANXA5, ANXA7, AP1B1, AP1G1, AP1M2, AP1S1, AP2A1, AP2B1, AP3B1, APAF1, APEH, APEX1, API5, APMAP, APOA1, APOA4, APOL2, APP, APPL2, APRT, ARCN1, ARF3, ARF4, ARFGAP3, ARFGEF2, ARFIP1, ARHGAP1, ARHGAP17, ARHGAP18, ARHGDIA, ARHGEF16, ARL1, ARL6IP5, ARL8B, ARPC1A, ARPC1B, ARPC2, ARPC4, ARPC5, ARRB1, ASAH1, ASL, ASPH, ASS1, ATAD3A, ATIC, ATL3, ATOX1, ATP13A1, ATP1A1, ATP1B1, ATP1B3, ATP2A2, ATP2B2, ATP2C1, ATP5F1A, ATP5F1B, ATP5F1C, ATP5MG, ATP5PB, ATP5PD, ATP5PF, ATP5PO, ATP6V1A, ATP6V1B2, ATP6V1C1, ATP6V1H, ATRN, ATXN2L, BAG6, BAX, BCAP31, BCAS1, BDH1, BDH2, BLVRB, BOLA2B, BPHL, BPNT1, BROX, BSG, BTF3, BUB3, BZW1, BZW2, C1QBP, C1orf116, CA1, CA2, CACYBP, CAD, CALM1, CALML4, CALR, CAMK2D, CAND1, CANX, CAP1, CAPG, CAPN1, CAPN2, CAPN5, CAPNS1, CAPRIN1, CAPZA1, CAPZA2, CAPZB, CARM1, CARMIL1, CARS1, CASK, CASP1, CASP3, CASP7, CAST, CAT, CBR1, CBX3, CCAR1, CCDC25, CCDC51, CCT2, CCT3, CCT4, CCT5, CCT6A, CCT7, CCT8, CD2AP, CD44, CD46, CD59, CD63, CD9, CDC37, CDC42, CDC42BPB, CDH1, CDH17, CDHR2, CDK5RAP3, CDK9, CDKN2AIP, CDV3, CES2, CFL1, CGN, CHCHD3, CHCHD4, CHD4, CHDH, CHGA, CHMP1A, CHMP2A, CHMP2B, CHMP4B, CHP1, CIAPIN1, CIB1, CISD1, CKAP4, CKAP5, CKMT1B, CLCA1, CLDN3, CLIC1, CLIC4, CLIC6, CLINT1, CLMN, CLTA, CLTB, CLTC, CMAS, CMBL, CMPK1, CNDP2, CNN2, CNOT1, CNOT12, CNP, CNPY2, COA5, COASY, COG4, COMT, COPA, COPB1, COPB2, COPE, COPG1, COPS4, COPZ1, COQ6, COQ9, CORO1B, CORO1C, CORO7, COTL1, COX4I1, COX5A, COX5B, COX6B1, COX6C, COXFA4L3, CPNE3, CPOX, CPS1, CPT1A, CPT2, CRAT, CRELD2, CRK, CRKL, CRYBG1, CRYBG2, CRYL1, CRYZ, CS, CSDE1, CSE1L, CSNK2B, CSRP1, CSTB, CSTF2, CTBP1, CTNNA1, CTNNB1, CTNND1, CTSB, CTSC, CTSD, CTSE, CTSS, CTSZ, CTTN, CUL4B, CXADR, CYB5A, CYB5B, CYB5R3, CYBRD1, CYC1, CYCS, CYFIP1, CYP27A1, CYP2S1, CYP51A1, DAD1, DAP3, DARS1, DBI, DBNL, DBT, DCPH1, DCPS, DCTN1, DCTN2, DCTN3, DDAH1, DDAH2, DDB1, DDC, DDOST, DDX1, DDX17, DDX19B, DDX21, DDX23, DDX39B, DDX3X, DDX42, DDX46, DDX5, DDX6, DECR1, DEK, DENND4C, DFFA, DHCR7, DHRS1, DHRS11, DHRS3, DHRS4, DHX15, DHX9, DIABLO, DIAPH1, DKC1, DLAT, DLD, DLG1, DLST, DMBT1, DNAJA1, DNAJA2, DNAJB1, DNAJB11, DNAJC10, DNAJC13, DNAJC3, DNAJC7, DNM1L, DNM2, DNPEP, DPM3, DPP3, DPP4, DPP7, DPYSL2, DSC2, DSG2, DSP, DSTN, DTX3L, DTYMK, DUSP3, DYNC1H1, DYNC1I2, DYNC1LI1, DYNC1LI2, DYNLL2, DYNLT1, ECH1, ECHDC1, ECHS1, ECI2, ECPAS, ECSIT, EEA1, EEF1A1, EEF1B2, EEF1D, EEF1G, EEF2, EFHD2, EFTUD2, EGLN1, EHD1, EHD4, EHHADH, EIF2AK2, EIF2S1, EIF2S2, EIF2S3, EIF3A, EIF3B, EIF3CL, EIF3D, EIF3E, EIF3F, EIF3H, EIF3I, EIF3J, EIF3L, EIF3M, EIF4A1, EIF4A2, EIF4B, EIF4E, EIF4G1, EIF4G2, EIF5, EIF5A, EIF5B, EIF6, ELAVL1, ELMOD2, ELOB, ELOC, EML4, ENO1, ENSA, EPB41L1, EPB41L2, EPB41L3, EPCAM, EPHX1, EPHX2, EPPK1, EPRS1, EPS15L1, EPS8, EPS8L2, EPS8L3, ERAP1, ERGIC1, ERH, ERLIN2, ERO1A, ERP29, ERP44, ESD, ESYT1, ESYT2, ETF1, ETFA, ETFB, ETFDH, ETHE1, EVPL, EWSR1, EXOC2, EXOC7, EXOSC6, EZR, F11R, FABP1, FABP2, FABP5, FADS2, FAF2, FAHD1, FAHD2A, FAM114A1, FAM120A, FAM162A, FAM186A, FAM3C, FAM3D, FARSA, FARSB, FAS, FASN, FBL, FBLIM1, FBP1, FBXO2, FCGBP, FDFT1, FDPS, FDXR, FEN1, FER1L6, FGD4, FH, FHL2, FKBP11, FKBP1A, FKBP3, FKBP4, FLG2, FLII, FLNA, FLNB, FUBP1, FUBP3, FUCA2, FUT3, FXR2, G3BP1, G3BP2, G6PD, GAK, GALE, GALK1, GALM, GALNT1, GALNT3, GANAB, GAPDH, GAPVD1, GARS1, GART, GATM, GBA3, GBE1, GCLC, GCN1, GDA, GDI1, GDI2, GDPD3, GFPT1, GFUS, GGCT, GGH, GGT1, GHITM, GIPC2, GLB1, GLO1, GLOD4, GLRX, GLRX3, GLS, GLUD1, GMDS, GMFB, GMPPB, GNA11, GNAI3, GNAS, GNB1, GNB2, GOLGA2, GOLGA4, GOLGB1, GOLM1, GORASP2, GOT1, GOT2, GPA33, GPD1L, GPD2, GPHN, GPI, GPS1, GPX1, GPX2, GPX4, GRB2, GRHPR, GRN, GRPEL1, GSK3A, GSN, GSR, GSS, GSTA2, GSTK1, GSTM1, GSTM3, GSTO1, GSTP1, GTF2I, H1-0, H1-2, H1-5, H2AC17, H2BC12, H2BC26, H3C12, H4C16, HACL2, HADH, HADHA, HADHB, HARS1, HCCS, HDGF, HDHD3, HDHD5, HDLBP, HEBP1, HEBP2, HEPH, HEXA, HEXB, HIBADH, HIBCH, HID1, HINT1, HINT2, HIP1R, HK2, HKDC1, HLA-A, HLA-B, HLA-DRB1, HLA-G, HMGA1, HMGB1, HMGB2, HMGCL, HMGCS1, HMOX1, HNF4A, HNRNPA0, HNRNPA1, HNRNPA2B1, HNRNPA3, HNRNPAB, HNRNPC, HNRNPD, HNRNPDL, HNRNPF, HNRNPH1, HNRNPH2, HNRNPH3, HNRNPK, HNRNPL, HNRNPM, HNRNPR, HNRNPU, HNRNPUL1, HNRNPUL2, HP1BP3, HPCAL1, HPGD, HPRT1, HS1BP3, HSD17B10, HSD17B11, HSD17B12, HSD17B2, HSD17B4, HSD17B8, HSDL2, HSP90AA1, HSP90AB1, HSP90B1, HSPA1A, HSPA4, HSPA4L, HSPA5, HSPA8, HSPA9, HSPB1, HSPD1, HSPE1, HSPH1, HTATIP2, HUWE1, HYOU1, IARS1, IARS2, IDH1, IDH2, IDH3A, IDH3B, IDH3G, IDI1, IFI35, IGF2BP2, IGF2R, IGFBP2, ILF2, ILF3, IMMT, IMPA1, IMPDH2, INF2, IPO4, IPO5, IPO7, IQGAP1, IQGAP2, IRF2BP2, IRGQ, IST1, ITGA2, ITGA6, ITGB1, ITGB4, ITLN1, ITPA, ITPR3, IVD, JPT1, JUP, KARS1, KHSRP, KIAA1671, KIAA2013, KIF13B, KIF5B, KLC4, KNL1, KPNB1, KRT1, KRT10, KRT13, KRT14, KRT18, KRT19, KRT2, KRT20, KRT5, KRT6B, KRT7, KRT8, KRT82, KRT9, KTN1, LACTB2, LAD1, LAMB1, LAMP1, LAMTOR5, LAP3, LARP1, LARS1, LASP1, LBR, LDHA, LDHB, LDLR, LEMD2, LETM1, LGALS2, LGALS3, LGALS3BP, LGALS4, LIMA1, LIN7C, LLGL2, LMAN1, LMAN2, LMNA, LMNB1, LMNB2, LMO7, LNPK, LOC102724023, LONP1, LPP, LRBA, LRP1, LRPAP1, LRPPRC, LRRC1, LRRC47, LRRC59, LRRFIP1, LSM7, LSR, LSS, LTA4H, LUC7L2, LUZP1, LY75, LYN, LYPLA2, LYZ, MACF1, MACROH2A1, MACROH2A2, MAGT1, MAN2A1, MANF, MAOA, MAOB, MAP2K1, MAP2K2, MAP4, MAP7, MAPK1, MAPK3, MAPRE1, MAPRE2, MARCKS, MARCKSL1, MARK2, MARS1, MAT2A, MAT2B, MATR3, MAVS, MCCC2, MCM3, MCTS1, MCU, MDH1, MDH2, ME2, MEP1A, MGST3, MIA2, MIA3, MIF, MISP, MIX23, MLEC, MME, MMUT, MOGS, MPI, MPP1, MPST, MRPL12, MRPL15, MRPL19, MRPL32, MRPL44, MRPS18B, MRPS2, MRPS22, MRPS6, MT-CO2, MTA2, MTAP, MTARC2, MTCH2, MTDH, MTHFD1, MTREX, MTTP, MUC1, MUC13, MUC17, MUC2, MUC3A, MUC6, MVD, MVP, MYH10, MYH14, MYH9, MYL1, MYL12B, MYL6, MYO15B, MYO18A, MYO18B, MYO1A, MYO1C, MYO1D, MYO5B, MYO6, MYO7B, MYOF, NAGK, NAMPT, NANS, NAP1L4, NAPA, NAPG, NAPRT, NARS1, NASP, NCKAP1, NCLN, NDRG1, NDUFA10, NDUFA13, NDUFA2, NDUFA5, NDUFA6, NDUFA7, NDUFA9, NDUFB10, NDUFC2, NDUFS1, NDUFS2, NDUFS3, NDUFS5, NDUFV1, NEB, NENF, NFKB1, NHERF1, NHSL3, NIBAN2, NIPSNAP1, NIT1, NIT2, NME1, NMI, NNT, NOMO3, NONO, NOP2, NOP56, NPC2, NPEPPS, NPM1, NPTN, NQO1, NSDHL, NSF, NSFL1C, NSUN2, NTPCR, NUBP1, NUCB1, NUCB2, NUCLEOLIN, NUDC, NUDT21, NUDT5, NUMA1, NUP153, NUP155, NUP205, NUP50, NUP98, OAS3, OAT, OCIAD1, OCIAD2, OCLN, OGDH, OLFM4, OPA1, OPLAH, OSBP, OSGEP, OTC, OTUB1, OXA1L, OXCT1, P4HA1, P4HA2, P4HB, PA2G4, PABPC1, PABPN1, PACSIN2, PAFAH1B1, PAICS, PAK1, PAK2, PALLD, PAPSS2, PARK7, PARP1, PARP4, PAXX, PBDC1, PBLD, PC, PCBD1, PCBP1, PCCA, PCK1, PCK2, PCMT1, PCNA, PCNP, PCYOX1, PCYT1A, PCYT2, PDAP1, PDCD10, PDCD4, PDCD6, PDCD6IP, PDE12, PDHA1, PDIA3, PDIA4, PDIA6, PDLIM1, PDLIM2, PDLIM5, PDXDC1, PEBP1, PEPD, PEX11B, PFAS, PFDN1, PFDN2, PFKL, PFKP, PFN1, PGAM1, PGD, PGK1, PGLS, PGM1, PGM2, PGM3, PGRMC1, PGRMC2, PHACTR2, PHB1, PHB2, PHGDH, PHYH, PICALM, PIGR, PIK3R1, PITPNA, PITPNB, PITRM1, PKM, PKN2, PKP2, PKP3, PLBD2, PLCB3, PLEC, PLIN3, PLOD2, PLOD3, PLPBP, PLS1, PLS3, PLXNB2, PML, PMM2, PMPCA, PMPCB, PNN, PNP, PNPLA6, PNPO, POF1B, POLQ, PON2, POR, POTEE, PPA1, PPA2, PPCS, PPIA, PPIB, PPIF, PPIL1, PPL, PPM1A, PPM1G, PPME1, PPP1CA, PPP1CB, PPP1R12A, PPP1R7, PPP2CB, PPP2R1A, PPP2R2A, PPP3CB, PPP4R1, PPP5C, PPP6R1, PRDX1, PRDX2, PRDX3, PRDX4, PRDX5, PRDX6, PREP, PRKAA1, PRKAG1, PRKAR2A, PRKCD, PRKCSH, PRKDC, PRPF19, PRPF3, PRPF6, PRPF8, PRPS1, PRPSAP2, PRR15, PRRC1, PRRC2A, PRRC2C, PRXL2A, PSAP, PSAT1, PSMA1, PSMA2, PSMA3, PSMA4, PSMA5, PSMA6, PSMA7, PSMB1, PSMB2, PSMB3, PSMB4, PSMB5, PSMB6, PSMB7, PSMB8, PSMC1, PSMC2, PSMC3, PSMC4, PSMC5, PSMC6, PSMD1, PSMD11, PSMD12, PSMD13, PSMD14, PSMD2, PSMD3, PSMD4, PSMD5, PSMD6, PSMD7, PSMD8, PSME1, PSME2, PSPC1, PTBP1, PTCD3, PTER, PTGES2, PTGR1, PTP4A1, PTPRF, PTRH2, PUF60, PYCARD, PYCR1, PYGB, PYGL, PYM1, QARS1, QDPR, QPRT, QSOX1, RAB10, RAB11B, RAB14, RAB1B, RAB27A, RAB2A, RAB3GAP2, RAB5C, RAB6A, RAB7A, RABGAP1, RAC1, RACK1, RAD23A, RAD23B, RALA, RALY, RAN, RANBP2, RANGAP1, RAP1A, RAP2A, RAPH1, RARS1, RBBP4, RBBP7, RBM12, RBM14, RBM4, RBM47, RBM8A, RBMX, RBP2, RCC1, RCC2, RCN1, RDH11, RDH13, REEP5, REEP6, REG4, RETSAT, RHOA, RHOF, RHOG, RHOT2, RHPN2, RIPK3, RMDN1, RNASE1, RNASET2, RNH1, RNMT, RNPEP, RNPS1, ROCK2, RPIA, RPL10, RPL10A, RPL11, RPL12, RPL13, RPL13A, RPL14, RPL15, RPL17, RPL18, RPL18A, RPL19, RPL21, RPL22, RPL23, RPL23A, RPL24, RPL26, RPL27, RPL27A, RPL28, RPL29, RPL3, RPL30, RPL31, RPL32, RPL34, RPL35, RPL35A, RPL36, RPL36AL, RPL38, RPL4, RPL5, RPL6, RPL7, RPL7A, RPL8, RPLP0, RPLP1, RPLP2, RPN1, RPN2, RPS10, RPS11, RPS12, RPS13, RPS14, RPS15A, RPS16, RPS17, RPS18, RPS19, RPS2, RPS20, RPS21, RPS23, RPS24, RPS25, RPS26, RPS27A, RPS27L, RPS28, RPS3, RPS3A, RPS4X, RPS5, RPS6, RPS6KA1, RPS6KA3, RPS7, RPS8, RPS9, RPSA, RRAS, RRBP1, RSL1D1, RTCB, RTN4, RTRAF, RUVBL1, RUVBL2, S100A10, S100A11, S100A14, S100A4, S100A6, S100P, SACK1H, SAFB, SAR1A, SARNP, SARS1, SART3, SBDS, SCARB2, SCFD1, SCIN, SCO2, SCP2, SCRN1, SDCBP2, SDF4, SDHA, SDHB, SEC11A, SEC13, SEC16A, SEC22B, SEC23A, SEC23IP, SEC24A, SEC24C, SEC31A, SEC61A1, SEC61B, SELENBP1, SELENOH, SELENOS, SEPTIN11, SEPTIN2, SEPTIN7, SEPTIN9, SERBP1, SERPINB1, SERPINB5, SERPINB6, SERPINB9, SERPINH1, SET, SF3A1, SF3A3, SF3B1, SF3B2, SF3B3, SFN, SFPQ, SFXN1, SFXN3, SGPL1, SGTA, SH3BGRL, SH3BGRL3, SH3GL1, SH3GLB2, SHMT1, SHMT2, SHPK, SHROOM3, SI, SIAE, SKP1, SLC12A2, SLC16A1, SLC16A3, SLC17A5, SLC25A1, SLC25A10, SLC25A13, SLC25A20, SLC25A24, SLC25A3, SLC25A4, SLC25A5, SLC25A6, SLC2A1, SLC35B2, SLC4A4, SLC5A1, SLC67A1, SLC6A8, SLIRP, SLK, SMARCA5, SMC1A, SMC3, SMIM24, SMS, SNAP23, SND1, SNRNP200, SNRNP70, SNRPB, SNRPB2, SNRPD1, SNRPD2, SNRPD3, SNRPF, SNU13, SNX1, SNX12, SNX2, SNX3, SNX6, SOD1, SORD, SPCS2, SPEN, SPINT1, SPR, SPTAN1, SPTBN1, SPTLC1, SPTLC2, SQOR, SRC, SRI, SRP14, SRP68, SRP72, SRP9, SRPRA, SRPRB, SRRM2, SRRT, SRSF1, SRSF2, SRSF5, SRSF7, SSB, SSBP1, SSR1, SSRP1, ST13, STAT1, STAT3, STAU1, STIP1, STK24, STK39, STOML2, STRAP, STT3A, STX7, STXBP2, STXBP3, SUB1, SUCLA2, SUCLG1, SUCLG2, SUGT1, SULT1A3, SUPT16H, SURF4, SYNCRIP, SYNE2, SYNJ2BP, SYPL1, SYTL4, TACSTD2, TAF15, TAGLN2, TALDO1, TARDBP, TARS1, TBCA, TCEA1, TCOF1, TCP1, TECR, TES, TEX2, TF, TFAM, TFF2, TFF3, TFG, TFRC, THRAP3, THUMPD1, TIMM44, TIPRL, TJP1, TJP2, TKFC, TKT, TLN1, TM9SF2, TM9SF3, TMCO1, TMED10, TMED2, TMED7, TMED9, TMEM205, TMOD3, TMT1B, TMX1, TNIK, TNPO1, TOM1, TOMM40, TOMM70, TOP1, TOR1AIP2, TP53I3, TPD52, TPD52L2, TPI1, TPM1, TPM3, TPM4, TPMT, TPP2, TPR, TPRN, TPT1, TRA2B, TRAM1, TRAP1, TRAPPC3, TRIM25, TRIM28, TRIR, TRMT10C, TRPM4, TSG101, TSLIG3B, TSPAN8, TST, TTC19, TTC38, TTLL12, TUBA1B, TUBA1C, TUBA4A, TUBB, TUBB2A, TUBB4B, TUFM, TWF1, TWF2, TXLNA, TXN2, TXNDC12, TXNDC17, TXNDC5, TXNL1, TXNRD1, U2AF2, UACA, UBA1, UBA6, UBAP2L, UBE2K, UBE2M, UBE2N, UBE2V2, UBQLN2, UBR4, UBXN1, UCHL3, UFL1, UFM1, UGDH, UGGT1, UGP2, UGT1A1, UGT2A3, UGT2B17, UMPS, UNC45A, UPF1, UQCRB, UQCRC1, UQCRC2, UQCRFS1, UQCRH, USH1C, USO1, USP14, USP5, USP7, USP9X, VAMP3, VAPA, VARS1, VASP, VAT1, VBP1, VCL, VCP, VDAC1, VDAC2, VDAC3, VIL1, VILL, VNN1, VPS26A, VPS28, VPS29, VPS35, VPS4B, VSNL1, VWA5A, VWA8, WASF2, WASHC2A, WASL, WDR1, WDR77, WIPF2, XDH, XPNPEP1, XPO1, XPO7, XRCC4, XRCC5, XRCC6, YARS1, YBX1, YES1, YIPF4, YLPM1, YTHDF2, YTHDF3, YWHAB, YWHAE, YWHAG, YWHAH, YWHAQ, YWHAZ, ZC3HAV1, ZG16, ZMPSTE24, ZYX

Column: 42003_2025_8460_MOESM2_ESM.xlsx-IDs_S32_SFD_C1_24h-Unnamed_5
Genes (1336): AARS1, ABAT, ABCB7, ABCD3, ABCE1, ABI1, ABLIM1, ACAA1, ACAA2, ACAD9, ACADSB, ACADVL, ACAT1, ACAT2, ACBD3, ACBD5, ACIN1, ACLY, ACO1, ACO2, ACOT6, ACOX1, ACSF2, ACSL1, ACSL3, ACSL4, ACSL5, ACSS2, ACTA1, ACTB, ACTN1, ACTN4, ACTR2, ACTR3, ACY1, ACY3, ADAM9, ADD1, ADD3, ADGRG7, ADH1C, ADH5, ADI1, AFG3L2, AGFG1, AGMAT, AGPS, AGR2, AGR3, AHCY, AHCYL2, AHNAK, AHSA1, AIFM1, AIMP1, AK1, AK2, AK3, AKR1A1, AKR1B10, AKR1C3, AKR7A2, AKR7A3, ALB, ALDH18A1, ALDH1A1, ALDH2, ALDH3A1, ALDH3A2, ALDH6A1, ALDH7A1, ALDH9A1, ALDOA, ALDOB, ALDOC, ALYREF, AMY1B, ANKS4B, ANP32B, ANPEP, ANXA1, ANXA10, ANXA11, ANXA13, ANXA2, ANXA3, ANXA4, ANXA5, ANXA7, AP1B1, AP1G1, AP1M2, AP2A1, AP2B1, AP2M1, AP3B1, APAF1, APEH, APEX1, API5, APMAP, APOA4, APOL2, APRT, ARCN1, ARF3, ARFGAP2, ARHGAP1, ARHGAP17, ARHGAP18, ARHGDIA, ARL6IP5, ARL8B, ARPC1B, ARPC2, ARPC3, ARPC4, ARPC5, ASL, ASPH, ASS1, ATAD3A, ATIC, ATL3, ATP13A1, ATP1A1, ATP1B1, ATP1B3, ATP2A2, ATP5F1A, ATP5F1B, ATP5F1C, ATP5F1D, ATP5IF1, ATP5MG, ATP5MK, ATP5PB, ATP5PD, ATP5PF, ATP5PO, ATP6V1A, ATP6V1D, ATXN2L, BAG6, BAIAP2L1, BANF1, BAX, BCAP31, BCAS1, BDH1, BDH2, BKGD, BLVRB, BOLA2B, BPNT1, BRI3BP, BROX, BSG, BTF3, BUB3, BZW1, BZW2, C1orf116, CA2, CAB39, CACYBP, CAD, CALM1, CALML4, CALR, CAMK2D, CAND1, CANX, CAP1, CAPG, CAPN1, CAPN2, CAPN5, CAPNS1, CAPRIN1, CAPZA1, CAPZB, CARM1, CARMIL1, CARS1, CASK, CASP1, CAST, CAT, CBR1, CC2D1A, CCAR1, CCT2, CCT3, CCT4, CCT5, CCT6A, CCT7, CCT8, CD2AP, CD59, CD63, CDC37, CDC42, CDC42BPB, CDH1, CDH17, CDHR2, CDK18, CDK5RAP3, CDKN2AIP, CDV3, CEMIP2, CEP250, CES2, CFL1, CGN, CHCHD4, CHGA, CHMP2A, CHMP4B, CHMP5, CKAP4, CKMT1B, CLCA1, CLDN3, CLIC1, CLINT1, CLPB, CLTA, CLTB, CLTC, CMBL, CMPK1, CNDP2, CNN2, CNN3, CNOT12, CNPY2, COASY, COG4, COMT, COPA, COPB1, COPB2, COPG1, COPS3, COPS4, COPS5, COPZ1, COQ6, COQ9, CORO1B, CORO1C, CORO7, COTL1, COX4I1, COX5A, COX5B, COX6C, CPNE3, CPOX, CPS1, CPSF6, CPT1A, CPT2, CROCC, CRYZ, CS, CSDE1, CSE1L, CSNK2B, CSRP1, CSTB, CSTF2, CTNNA1, CTNNB1, CTNND1, CTSA, CTSB, CTSC, CTSD, CTSE, CTSS, CTSZ, CTTN, CXADR, CYB5A, CYB5B, CYB5R3, CYBRD1, CYC1, CYCS, CYFIP2, CYP2S1, CYP51A1, DAD1, DARS1, DARS2, DBNL, DCD, DCPS, DCTN1, DCTN2, DCTN3, DDAH1, DDAH2, DDB1, DDC, DDX1, DDX17, DDX39B, DDX3X, DDX46, DECR1, DEK, DENR, DGAT1, DHCR7, DHRS11, DHRS4, DHX15, DHX9, DIABLO, DLAT, DLD, DLST, DMBT1, DNAH8, DNAJA2, DNAJB1, DNAJC3, DNM1L, DNM2, DPM3, DPP3, DPP4, DPYSL2, DSG2, DSP, DST, DSTN, DTYMK, DYNC1H1, DYNC1I2, DYNC1LI1, DYNC1LI2, ECH1, ECHS1, ECI2, EEA1, EEF1A1, EEF1B2, EEF1D, EEF1G, EEF2, EFHD2, EFTUD2, EHD1, EHD4, EHHADH, EIF2A, EIF2S1, EIF2S2, EIF2S3, EIF3A, EIF3B, EIF3CL, EIF3E, EIF3F, EIF3I, EIF3J, EIF3L, EIF4A1, EIF4A2, EIF4A3, EIF4B, EIF4G1, EIF4G2, EIF5A, EIF5B, EIF6, ELAVL1, ELOC, EMC1, EML4, ENO1, ENSA, EPB41L1, EPB41L2, EPCAM, EPHX1, EPHX2, EPPK1, EPRS1, EPS8, EPS8L2, EPS8L3, ERAP1, ERGIC1, ERH, ERLIN2, ERO1A, ERP29, ERP44, ESD, ESYT1, ESYT2, ETF1, ETFA, ETFB, ETFDH, ETHE1, EWSR1, EZR, F11R, FABP1, FABP2, FABP5, FADS2, FAM114A1, FAM120A, FAM169A, FAM3B, FAM3C, FARSA, FARSB, FAS, FASN, FASTKD4, FBL, FBLIM1, FBP1, FCGBP, FDFT1, FDPS, FDXR, FER1L6, FH, FHL2, FKBP4, FLII, FLNA, FLNB, FUBP1, FUBP3, FUT3, G3BP1, G3BP2, G6PD, GAK, GALE, GALM, GANAB, GAPDH, GARS1, GART, GBE1, GCLC, GCN1, GDA, GDI1, GDI2, GFPT1, GFUS, GGCT, GHITM, GIPC2, GLG1, GLO1, GLOD4, GLRX, GLS, GLUD1, GMDS, GMPPB, GNA11, GNA13, GNAI3, GNB1, GNPAT, GOLGA2, GOLGB1, GOLM1, GORASP2, GOT1, GOT2, GPA33, GPD2, GPHN, GPI, GRB2, GRHPR, GRN, GRPEL1, GSN, GSPT1, GSR, GSS, GSTA2, GSTM2, GSTM3, GSTO1, GSTP1, GTF2I, H1-2, H1-5, H2AC17, H2BC11, H2BC14, H3C12, H4C16, HADH, HADHA, HADHB, HARS1, HCCS, HDGF, HDHD5, HDLBP, HEBP1, HEXA, HEXB, HIBADH, HINT1, HINT2, HK2, HKDC1, HLA-A, HLA-B, HLA-DRB1, HMGA1, HMGB1, HMGB2, HMGCL, HMGCS1, HMOX1, HMOX2, HNRNPA0, HNRNPA1, HNRNPA2B1, HNRNPA3, HNRNPAB, HNRNPC, HNRNPDL, HNRNPF, HNRNPH1, HNRNPH3, HNRNPK, HNRNPL, HNRNPM, HNRNPR, HNRNPU, HNRNPUL1, HNRNPUL2, HP1BP3, HPCAL1, HPGD, HPRT1, HSD17B10, HSD17B11, HSD17B12, HSD17B2, HSD17B4, HSDL2, HSP90AA1, HSP90AB1, HSP90B1, HSPA1A, HSPA4, HSPA5, HSPA8, HSPA9, HSPB1, HSPD1, HSPE1, HSPH1, HTATIP2, HUWE1, HYOU1, IARS1, IARS2, IDH1, IDH2, IDH3A, IDH3B, IDH3G, IGF2BP2, IGF2R, IGFBP2, ILF3, IMMT, IMPA1, IMPDH2, INF2, IPO5, IQGAP1, IQGAP2, IST1, ITGA6, ITGB1, ITGB4, ITLN1, ITPR3, IVD, JPT1, JPT2, JUP, KHSRP, KIF5B, KLC1, KLC4, KPNA4, KPNA6, KPNB1, KRT1, KRT10, KRT18, KRT19, KRT2, KRT20, KRT31, KRT5, KRT7, KRT8, KRT86, KRT9, KTN1, LACTB2, LAD1, LAMP1, LAMTOR2, LAP3, LARS1, LASP1, LBR, LDHA, LDHB, LETM1, LGALS3, LGALS3BP, LGALS4, LIMA1, LIN7C, LLGL2, LMAN1, LMAN2, LMNA, LMNB1, LMNB2, LMO7, LPP, LRBA, LRP1, LRPAP1, LRPPRC, LRRC47, LRRC59, LRRFIP1, LSM6, LSM7, LSS, LTA4H, LTF, LUC7L2, LUZP1, LYPLA1, LYPLA2, LYZ, M6PR, MACROH2A1, MANF, MAOA, MAOB, MAP2K1, MAP2K2, MAP2K3, MAP4, MAPK1, MAPK3, MAPRE2, MARCKS, MARCKSL1, MARK2, MAT2A, MATR3, MAVS, MCCC1, MCU, MDH1, MDH2, ME1, ME2, MESD, METAP2, MGST3, MIF, MISP, MIX23, MLEC, MME, MOGS, MPST, MRPS2, MRPS22, MRPS27, MST1R, MT-CO2, MTAP, MTCH2, MTDH, MTHFD1, MTREX, MTTP, MTX2, MUC1, MUC13, MUC17, MUC2, MUC6, MVD, MVP, MYDGF, MYH14, MYH9, MYL1, MYL12A, MYL6, MYO15B, MYO18A, MYO1A, MYO1C, MYO1D, MYO1E, MYO6, MYO7B, MYOF, NAMPT, NANS, NAP1L4, NAPRT, NARS1, NASP, NCKAP1, NDRG1, NDUFA10, NDUFA13, NDUFA2, NDUFA3, NDUFA5, NDUFA7, NDUFA9, NDUFB10, NDUFB4, NDUFS1, NDUFS2, NDUFS3, NDUFS6, NDUFV1, NDUFV2, NFKB1, NFU1, NHERF1, NIBAN2, NIPSNAP1, NIT1, NME1, NME2, NNT, NOG, NOMO1, NONO, NOP56, NOP58, NPC2, NPEPPS, NPM1, NQO1, NSDHL, NSF, NSFL1C, NTPCR, NUCB1, NUCLEOLIN, NUDC, NUDCD1, NUDT5, NUMA1, NUP93, NUP98, NUTF2, OAT, OCIAD1, OCIAD2, OFD1, OGDH, OLA1, OLFM4, OPA1, OSBP, OTC, OTOF, OTUB1, OXCT1, P4HA1, P4HA2, P4HB, PA2G4, PABPC1, PAFAH1B1, PAICS, PAK1, PAK2, PARK7, PARP1, PARP4, PCBD1, PCBP1, PCBP2, PCCB, PCK1, PCK2, PCMT1, PCNA, PCNP, PCYOX1, PDAP1, PDCD10, PDCD4, PDCD6, PDCD6IP, PDHA1, PDHB, PDIA3, PDIA4, PDIA6, PDLIM1, PDLIM2, PDLIM5, PDXDC1, PDXK, PEBP1, PEPD, PEX11B, PEX19, PFDN1, PFKL, PFKP, PFN1, PGAM1, PGD, PGK1, PGK2, PGM1, PGM3, PGRMC1, PGRMC2, PHB1, PHB2, PHGDH, PHKA1, PIGR, PITPNB, PKM, PKP2, PKP3, PLCB3, PLEC, PLIN3, PLOD2, PLOD3, PLPBP, PLS1, PML, PMM2, PMPCA, PMPCB, PNLIP, PNP, POF1B, POR, PPA1, PPA2, PPIA, PPIB, PPIL1, PPL, PPM1G, PPME1, PPP1CA, PPP1R7, PPP2R1A, PPP2R2A, PPP3CA, PRDX1, PRDX2, PRDX3, PRDX4, PRDX5, PRDX6, PREP, PRKACB, PRKAR2A, PRKCSH, PRKDC, PRPF19, PRPF8, PRPS1, PRR15, PRRC2C, PRXL2A, PSAP, PSAT1, PSMA1, PSMA3, PSMA4, PSMA5, PSMA6, PSMB1, PSMB3, PSMB5, PSMB6, PSMB7, PSMB8, PSMC1, PSMC2, PSMC3, PSMC4, PSMC5, PSMC6, PSMD1, PSMD11, PSMD13, PSMD14, PSMD2, PSMD3, PSMD4, PSMD5, PSMD6, PSMD8, PSMD9, PSME1, PSME2, PSPC1, PTBP1, PTER, PTGR1, PTPRF, PYCARD, PYCR1, PYGB, QARS1, RAB10, RAB11B, RAB14, RAB1B, RAB21, RAB2A, RAB6A, RAB7A, RAC3, RACK1, RAD23B, RALY, RAN, RANBP2, RANGAP1, RAP1B, RAP2C, RAPH1, RARS1, RBBP4, RBM12, RBM14, RBM25, RBM4, RBM8A, RBMX, RBP2, RCC1, RCC2, RCN1, RDH11, REEP6, REG4, RETSAT, RHOA, RHOG, RHPN2, RIDA, RNASE1, RNF213, RNH1, RNPEP, ROCK2, RPIA, RPL10, RPL10A, RPL11, RPL12, RPL13, RPL13A, RPL15, RPL17, RPL18, RPL19, RPL21, RPL23A, RPL24, RPL26, RPL27, RPL28, RPL29, RPL3, RPL30, RPL31, RPL32, RPL34, RPL35, RPL36AL, RPL38, RPL4, RPL5, RPL6, RPL7, RPL7A, RPL8, RPLP0, RPLP2, RPN1, RPN2, RPS10, RPS11, RPS12, RPS13, RPS14, RPS16, RPS18, RPS19, RPS2, RPS20, RPS21, RPS24, RPS25, RPS27, RPS27A, RPS3, RPS3A, RPS4X, RPS5, RPS6, RPS6KA1, RPS8, RPS9, RPSA, RRAS2, RRBP1, RSL1D1, RTCB, RTN4, RTRAF, RUVBL1, RUVBL2, S100A10, S100A11, S100A14, S100A4, S100A6, SAFB, SAR1A, SARS1, SART3, SCARB2, SCFD1, SCP2, SCRN1, SDCBP2, SDHA, SDHB, SEC13, SEC16A, SEC22B, SEC23A, SEC24C, SEC31A, SEC61A1, SEC62, SELENBP1, SELENOH, SEPTIN11, SEPTIN2, SEPTIN9, SERBP1, SERPINB1, SERPINB5, SERPINB6, SERPINB9, SERPINH1, SF3A1, SF3A3, SF3B1, SF3B2, SF3B3, SFN, SFPQ, SFXN1, SFXN3, SGPL1, SH3BGRL2, SH3GLB1, SHMT1, SHMT2, SHROOM3, SI, SIAE, SKP1, SLC12A2, SLC16A1, SLC16A3, SLC25A10, SLC25A13, SLC25A24, SLC25A3, SLC25A5, SLC2A1, SLC3A2, SLC5A1, SLC67A1, SLC6A8, SLK, SMAD3, SMARCA5, SMC1A, SMIM24, SMS, SND1, SNRNP200, SNRNP70, SNRPB2, SNRPD2, SNRPD3, SNRPF, SNRPN, SNU13, SNX1, SNX12, SNX2, SNX6, SOD1, SON, SORD, SPAG9, SPATS2L, SPCS2, SPINT1, SPR, SPTAN1, SPTBN1, SQOR, SRC, SRI, SRP68, SRP72, SRPRB, SRRM1, SRRM2, SRRT, SRSF1, SRSF2, SRSF3, SRSF6, SRSF7, SRSF9, SSB, SSBP1, ST13, STAT3, STAU1, STIP1, STK24, STK39, STMN2, STOML2, STT3A, STX4, STX7, STXBP2, SUB1, SUCLA2, SUCLG2, SUGT1, SULT1A3, SUPT16H, SVIL, SWAP70, SYNCRIP, TACSTD2, TAF15, TAGLN2, TALDO1, TAP2, TARS1, TBCA, TBCD, TBL1XR1, TCEA1, TCOF1, TCP1, TECR, TES, TF, TFAM, TFF2, TFF3, TFRC, THRAP3, THYN1, TIMM44, TIMM8B, TJP1, TJP2, TJP3, TKFC, TKT, TLN1, TM9SF2, TM9SF3, TMED10, TMED2, TMED9, TMEM33, TMOD3, TMUB1, TMX1, TOM1, TOMM70, TOP1, TP53I3, TPD52, TPD52L2, TPI1, TPM1, TPM2, TPM3, TPM4, TPP2, TPR, TRAM1, TRAP1, TRIM25, TRIM28, TRIR, TSG101, TSPAN8, TST, TTC38, TTLL12, TUBA1C, TUBA4A, TUBB2A, TUBB4B, TUFM, TWF1, TWF2, TXN, TXNDC5, TXNL1, TXNRD1, U2AF1, U2SURP, UBA1, UBA3, UBA6, UBAP2L, UBE2I, UBE2L3, UBE2N, UBE2V2, UBR4, UBXN1, UCHL3, UFL1, UGDH, UGGT1, UGP2, UGT2B17, UMPS, UPF1, UQCRB, UQCRC1, UQCRC2, USO1, USP14, USP5, USP7, VAPA, VARS1, VASP, VAT1, VCL, VCP, VDAC1, VDAC2, VDAC3, VIL1, VILL, VNN1, VPS26A, VPS29, VPS35, VPS4B, VSNL1, VWA5A, WASF2, WASHC2A, WASL, WDR1, WIPF2, XPNPEP1, XPO1, XPO7, XRCC5, XRCC6, YARS1, YBX1, YIPF4, YLPM1, YWHAB, YWHAE, YWHAG, YWHAH, YWHAQ, YWHAZ, ZG16, ZRANB2, ZYX
